Paper: PMC9405097
Gene lists read by software from the paper's tables and supplementary files (Rummagene). Names were converted to human gene symbols, whatever the organism studied; row order is not kept.

Column: mmc2.xlsx-Table_S7-Unnamed_1
Caption: (eg, ENDOG, PSD10, and PSMD5), and temperature acclimation (eg, TRPC5, EHMT1, MFAP2, and WNT10) (**supplemental Table 7**)  Data S1. Supplemental Tables 7–10 and 13
Genes (94): ABCC2, ACADL, ACADM, ACVR2B, ADAMTS5, ADCYAP1, ADIPOR1, ALKBH3, APC, APPL2, BCOR, CAMK2B, CASR, CDC14B, CDC37, CEP164, CHAF1B, CHD1L, CINP, CPT2, CYGB, DDB2, DMAP1, DNAJC3, EHMT1, EME1, ENDOG, ENDOV, EPAS1, ESRRG, FMN2, GADD45G, GATM, HIPK2, HOXC10, HSF4, HTRA2, IGF1R, IL4R, INO80C, LIG1, LIMK1, MFAP2, MLH1, MMS19, MRNIP, NAT8, NCMAP, NOVA1, NPAS2, NPM1, NPPA, NR1D1, OPRK1, OTUB1, PARK7, PAXX, PHB2, PLCL2, PLEKHN1, PNKP, POLD1, POLD4, PPARGC1A, PPARGC1B, PPP5C, PSMD5, RBBP8, RNF168, SHPRH, SLC25A44, SLC2A8, SMG1, SMUG1, STAT6, TAOK1, TICRR, TOMM34, TPR, TREX2, TRPA1, TRPC4AP, TRPC5, TRPM1, TRPM5, TRPM7, TRPV3, UBQLN1, VASN, VEGFA, VEGFD, VHL, XRCC1, ZBTB1
